Paper: PMC9503522
Gene lists read by software from the paper's tables and supplementary files (Rummagene). Names were converted to human gene symbols, whatever the organism studied; row order is not kept.

Column: nutrients-14-03671.nxml--Genes
Caption: 200× microscope (OLYMPUS BX53, OLYMUPS, Tokyo, Japan) [36]. The pathological evaluation was based on **Table 3**  Primer sequences used in real-time qPCRGAPDHMUC1MUC2ZO-1Claudin-1OccludinTLR-2TLR-4TLR6NF-κBIκBα
Genes (6): TJP1 TLR6 TLR4 GAPDH MUC1 MUC2
